Source: Rummagene, which extracts columns of genes from supplementary tables. Genes are given as human symbols even where the study used another organism, and not in the table's order.

Genes (8): ACSL4 AGPS FTH1 GPX4 OTUD5 POLE2 SLC7A11 STAT3
Column: 432_2025_Article_6372.nxml-Table_1-Gene_name

Paper: PMC12662952
